Paper: PMC10045113
Gene lists read by software from the paper's tables and supplementary files (Rummagene). Names were converted to human gene symbols, whatever the organism studied; row order is not kept.

Column: 12864_2023_Article_9227.nxml--Gene
Caption: known RA susceptibility genes were associated with circulating protein levels, including the m6A-SNPs rs1057151, rs28**3**  Association between circulating protein levels and RAIVW2014 GWASCFBCREB3L4GZMAHLA-DQA2IL21LRPAP1PRSS3TFF3USP252021 GWAS
Genes (20): ABCF1, BRD2, CCHCR1, GSDMB, HLA-A, HLA-B, HLA-C, HLA-DQB1, HLA-DRA, HLA-DRB1, MAGI3, PGAP3, PRRC2A, RNASET2, SPRED2, TAPBP, TRIM26, TUBB, TXNDC11, VARS1

Column: 12864_2023_Article_9227.nxml--Unnamed_11
Genes (5): GSDMB, OCA2, PGAP3, PHF19, TRAF1

Column: 12864_2023_Article_9227.nxml--Proteins
Genes (9): CFB, CREB3L4, GZMA, HLA-DQA2, IL21, LRPAP1, PRSS3, TFF3, USP25
